Source: Rummagene, which extracts columns of genes from supplementary tables. Genes are given as human symbols even where the study used another organism, and not in the table's order.

Genes (11): CYP4V2, F11, FAM149A, FAT1, FRG1, FRG2, KLKB1, MTNR1A, TRIML1, TRIML2, ZFP42
Column: gkp833.nxml--Gene
Caption: FRG1, is expressed at a substantial level in myoblasts or other tested cell types (**Table 1**)  DH sites and Refseq genes in the 4q35.2 regionFAM149ACYP4V2KLKB1F11MTNR1AFAT1ZFP42TRIML2TRIML1FRG1TUBB4QcDUX4CdFRG2DUX4e

Paper: PMC2794184
